Paper: PMC11200839
Source: Rummagene, which extracts columns of genes from supplementary tables. Genes are given as human symbols even where the study used another organism, and not in the table's order.

Column: 12943_2024_2044_MOESM1_ESM.docx-4-Fusion
Genes (5): PRCC, ASPSCR1, NONO, SFPQ, RBM10
